Paper: PMC6797957
Source: Rummagene, which extracts columns of genes from supplementary tables. Genes are given as human symbols even where the study used another organism, and not in the table's order.

Column: mmr-20-05-4403.nxml--Gene_name
Caption: in expression, Entrez gene IDs and corrected P-values of these genes were shown in **Table II**  Gene symbols, fold changes in expression, Entrez gene IDs and corrected P-values of studied genesSYNCRIPMRC2RRAS2TPM4SPP1FHL2SKIEPHA2CYR61CDK6SFRP1CTHRC1CREB3L1GLI2IGFBP5TWIST1BMP4COL1A1LRRC17
Genes (22): ACTB, BMP4, CCN1, CDK6, COL1A1, CREB3L1, CTHRC1, EPHA2, FHL2, GAPDH, GLI2, HPRT1, IGFBP5, LRRC17, MRC2, RRAS2, SFRP1, SKI, SPP1, SYNCRIP, TPM4, TWIST1

Column: mmr-20-05-4403.nxml--Symbol
Genes (19): BMP4, CCN1, CDK6, COL1A1, CREB3L1, CTHRC1, EPHA2, FHL2, GLI2, IGFBP5, LRRC17, MRC2, RRAS2, SFRP1, SKI, SPP1, SYNCRIP, TPM4, TWIST1
